Paper: PMC3955084
Gene lists read by software from the paper's tables and supplementary files (Rummagene). Names were converted to human gene symbols, whatever the organism studied; row order is not kept.

Column: v1.xml-Table_2-Gene
Genes (14): BCCIP, CA9, CDC25C, CDK8, CNOT12, FLT3, GSTM5, JAK2, MMP21, MMP3, RAD54L, RXRA, SLC31A1, TSC1
